Paper: PMC11527451
Source: Rummagene, which extracts columns of genes from supplementary tables. Genes are given as human symbols even where the study used another organism, and not in the table's order.

Column: jci-134-178278-s223.pdf-0-RB1
Genes (16): ARL11, CAB39L, CDADC1, CYSLTR2, EBPL, FNDC3A, KCNRG, KPNA3, LPAR6, MLNR, PHF11, RCBTB1, RCBTB2, SETDB2, SPRYD7, TRIM13
